Source: Rummagene, which extracts columns of genes from supplementary tables. Genes are given as human symbols even where the study used another organism, and not in the table's order.

Genes (1830): AAAS AAMP AARS1 AASDHPPT AASS AATF ABCB7 ABCC1 ABCD3 ABCF1 ABCF2 ABHD10 ABRACL ACAA2 ACAD9 ACADM ACADVL ACAP2 ACAT1 ACAT2 ACIN1 ACLY ACO2 ACOT7 ACP1 ACSL3 ACSL4 ACTA1 ACTA2 ACTB ACTBL2 ACTL6A ACTN1 ACTN3 ACTN4 ACTR2 ADAMTS15 ADAR ADD1 ADK ADNP AFDN AFG3L2 AGK AGO2 AGPAT1 AHCTF1 AHCY AHNAK AIFM1 AIMP1 AIMP2 AIP AK1 AK2 AK4 AK6 AKAP12 AKR1A1 AKR1B1 AKR7A2 ALB ALDH16A1 ALDH18A1 ALDH1B1 ALDH1L1 ALDH1L2 ALDH2 ALDH5A1 ALDH7A1 ALDH9A1 ALDOA ALG1 ALKBH5 ALYREF ANGEL2 ANKRD28 ANO5 ANP32A ANP32B ANP32E ANXA11 ANXA2 ANXA4 ANXA5 ANXA6 ANXA7 AP2A2 AP2B1 AP3M2 APEX1 API5 APMAP APOBEC3C APRT AQR ARCN1 ARF3 ARF4 ARFGAP3 ARHGDIA ARID2 ARL1 ARL8B ARMCX3 ARPC1A ARPC5L ASAH1 ASNS ASS1 ATAD1 ATAD3A ATAD3B ATAD3C ATF3 ATG4C ATIC ATL3 ATP1A1 ATP1A3 ATP1B3 ATP2A2 ATP2B4 ATP4A ATP5F1A ATP5F1B ATP5F1C ATP5F1D ATP5F1E ATP5IF1 ATP5ME ATP5MF ATP5MG ATP5PB ATP5PD ATP5PF ATP5PO ATP6V1A ATP6V1B2 ATP6V1G1 ATXN10 ATXN2 ATXN2L B2M B3GAT3 B4GALT6 BAG2 BAG6 BAIAP2L1 BANF1 BASP1 BAZ1B BCAP31 BCAS2 BCCIP BCKDHA BCL2L13 BCLAF1 BCS1L BICDL1 BID BLMH BLVRA BOP1 BPIFA3 BPNT1 BPNT2 BRD2 BRD3 BRD4 BRI3BP BRIX1 BRPF1 BSG BTF3 BUB3 BUD31 BYSL BZW1 BZW2 C11orf98 C1orf35 C5 C8orf33 CA2 CACYBP CAD CALM3 CALR CALU CAND1 CAND2 CANX CAPRIN1 CAPZA1 CAPZA2 CAPZB CASC3 CBR1 CBS CBX1 CBX3 CBX5 CCAR1 CCAR2 CCDC124 CCDC47 CCDC51 CCDC86 CCT2 CCT3 CCT4 CCT5 CCT6A CCT7 CCT8 CD59 CD9 CDC123 CDC37 CDC42 CDC5L CDC73 CDCA5 CDCA8 CDH2 CDK1 CDK2 CDK2AP1 CEBPZ CELF1 CELF2 CENPF CENPV CEPT1 CFL1 CHAF1B CHAMP1 CHCHD2 CHCHD3 CHCHD6 CHD3 CHD4 CHERP CHMP4B CHMP5 CHRAC1 CHTOP CHUK CIRBP CISD2 CKAP2 CKAP4 CKAP5 CKB CKMT1B CLASP1 CLGN CLIC1 CLINT1 CLK3 CLTC CMAS CMPK1 CNBP CNNM3 CNOT12 CNOT2 CNOT3 CNP CNPY2 COA3 COA6 COBLL1 COIL COLGALT1 COMT COPA COPB1 COPB2 COPG1 COPG2 COPS3 COPS4 COPS7A COPS7B COPZ1 CORO1C COTL1 COX17 COX4I1 COX5A COX5B COX6B1 COX6C COX7A2 COX7C COXFA4 CPNE1 CPNE3 CPSF1 CPSF6 CPSF7 CPT2 CPVL CREB5 CS CSE1L CSNK2A1 CSNK2A2 CSNK2B CSTF1 CSTF2 CTBP1 CTCF CTH CTNNA1 CTNNB1 CTNNBL1 CTNND1 CTPS1 CTSD CTTN CUTA CWC27 CYB5A CYB5B CYB5R3 CYC1 CYCS CYFIP1 CYFIP2 CYP51A1 DAP3 DARS1 DARS2 DAZAP1 DBNL DBT DCAF7 DCAKD DCTN2 DCTN3 DCTPP1 DDB1 DDOST DDRGK1 DDT DDX1 DDX17 DDX18 DDX20 DDX21 DDX23 DDX24 DDX27 DDX39A DDX3X DDX41 DDX42 DDX46 DDX47 DDX5 DDX50 DDX52 DDX54 DEK DERA DES DFFA DHCR7 DHRS7 DHX15 DHX16 DHX29 DHX30 DHX8 DHX9 DIABLO DIAPH1 DIS3 DKC1 DLAT DLD DLK1 DLST DMAP1 DNAAF5 DNAJA3 DNAJB4 DNAJC10 DNAJC11 DNAJC13 DNAJC5 DNAJC8 DNAJC9 DNM1L DNM2 DNTTIP2 DPF2 DPM1 DPM3 DPY30 DPYSL5 DR1 DRAP1 DRG1 DSTN DTD1 DUT DYNC1H1 DYNC1I2 DYNC1LI1 DYNLL1 DYNLT1 EBNA1BP2 ECH1 ECHS1 ECI1 ECI2 ECPAS ECSIT EDC3 EDC4 EEF1A1 EEF1A2 EEF1B2 EEF1D EEF1G EEF2 EFTUD2 EI24 EIF2AK2 EIF2B3 EIF2D EIF2S1 EIF2S2 EIF2S3 EIF3A EIF3B EIF3C EIF3D EIF3E EIF3F EIF3H EIF3I EIF3M EIF4A1 EIF4A2 EIF4A3 EIF4B EIF4E EIF4E2 EIF4G1 EIF5 EIF5A EIF5B EIF6 ELAVL1 ELAVL2 ELOA EMC1 EMC2 EMD EMG1 ENAH ENO1 ENO2 ENO3 ENTR1 ENY2 EPB41 EPB41L2 EPHX1 EPPK1 EPRS1 ERLIN1 ERLIN2 ERO1A ERP29 ERP44 ESD ESF1 ESYT1 ESYT2 ETF1 ETFA ETFB EWSR1 EXD2 EXOSC1 EXOSC10 EXOSC2 EXOSC6 EXOSC7 EYA3 EZR F11R FADD FAF2 FAHD2B FAM47A FAM50A FANCI FARSA FARSB FASN FAU FBL FEN1 FERMT2 FGF2 FH FHL1 FHOD1 FIP1L1 FIS1 FKBP1A FKBP3 FKBP4 FKBP8 FLAD1 FLNA FLNB FLOT2 FLYWCH2 FMC1-LUC7L2 FMR1 FNBP4 FSCN1 FTSJ3 FUBP1 FUBP3 FUS FXR1 FXR2 G3BP1 G3BP2 GANAB GAP43 GAPDH GAR1 GART GATAD2A GATAD2B GCN1 GDAP1 GDI2 GFPT2 GGH GLA GLE1 GLG1 GLOD4 GLT8D1 GLUD1 GLYR1 GMPPA GNA12 GNA14 GNAI1 GNAI2 GNAS GNAZ GNB1 GNB2 GNB4 GNG12 GNL2 GNL3 GNPNAT1 GOLIM4 GORASP2 GOT1 GOT2 GPD2 GPI GPRIN1 GPS1 GPX1 GRHPR GRN GRPEL1 GRSF1 GSPT1 GSR GSTM2 GSTO1 GSTP1 GTF2F1 GTF2F2 GTF2I GTF3C1 GTF3C4 GTPBP1 GTPBP3 GTPBP4 H1-0 H1-10 H1-2 H1-4 H1-6 H2AC21 H2AC25 H2AX H2AZ2 H2BC11 H3-3B H3-7 H3C12 H3C13 H4C16 HACD3 HACL2 HADH HADHA HADHB HARS1 HBS1L HCFC1 HDAC2 HDDC2 HDGF HDGFL2 HDLBP HEATR1 HEATR3 HEXA HEXB HIBADH HINT1 HINT2 HIRIP3 HK1 HLA-B HM13 HMBS HMCES HMGA1 HMGA2 HMGB1 HMGB2 HMGB3 HMGN1 HMGN2 HMGN5 HMOX1 HNRNPA0 HNRNPA1 HNRNPA2B1 HNRNPA3 HNRNPAB HNRNPC HNRNPD HNRNPDL HNRNPF HNRNPH1 HNRNPH2 HNRNPH3 HNRNPK HNRNPL HNRNPM HNRNPR HNRNPU HNRNPUL1 HOMEZ HOOK1 HOXD8 HP1BP3 HPRT1 HRAS HSD17B10 HSD17B11 HSD17B12 HSD17B4 HSDL1 HSDL2 HSP90AA1 HSP90AB1 HSP90B1 HSPA1A HSPA1B HSPA4 HSPA4L HSPA5 HSPA6 HSPA8 HSPA9 HSPBP1 HSPD1 HSPE1 HSPE1-MOB4 HSPH1 HTATSF1 HTRA2 HUWE1 HYOU1 IARS1 IARS2 IBTK IDH2 IDH3A IDH3B IFRD2 IGF2BP1 IGF2BP2 IGF2BP3 IK ILF3 ILKAP IMMT IMP3 IMPDH2 INPP5F IPO4 IPO5 IPO7 IPO9 IQGAP1 IRF2BP1 IRS4 ISOC1 ISOC2 JPT1 JUN JUP KARS1 KDM1A KHSRP KIAA1614 KIF22 KIF2A KIF2C KIF5B KLC3 KLF16 KMT2A KNOP1 KPNA1 KPNA2 KPNA4 KPNA6 KPNB1 KRI1 KRR1 KRT18 KRT8 KTN1 KY LAMP2 LAMTOR1 LAP3 LARP1 LARP7 LARS1 LARS2 LAS1L LBR LDHA LDHAL6A LDHAL6B LDHB LEO1 LETM1 LGALS1 LIG3 LIMK2 LIN28B LIN7C LLPH LMAN1 LMNA LMNB1 LMNB2 LOC102724023 LOC102724159 LONP1 LRP1 LRPPRC LRRC1 LRRC47 LRRC59 LRWD1 LSM2 LSM4 LSM6 LSM7 LSM8 LTA4H LUC7L2 LUC7L3 LYAR LYPLA1 MACROD1 MACROH2A1 MACROH2A2 MAGED2 MAGOH MAGT1 MAK16 MANF MAP2K2 MAP4 MAP4K3 MAP4K4 MAP7D1 MAPK3 MAPRE1 MARCKS MARCKSL1 MATR3 MAZ MBD3 MCAT MCM2 MCM3 MCM4 MCM5 MCM6 MCM7 MCTS1 MDC1 MDH1 MDH2 MDN1 MECP2 MED15 MEGF8 METAP1 METAP2 MFAP1 MGME1 MICOS13 MICU1 MIF MINK1 MKI67 MKRN2 MMGT1 MOB1B MOGS MORF4L2 MOV10 MPC1 MPC2 MPHOSPH8 MPI MPV17 MRE11 MRI1 MRPL1 MRPL10 MRPL11 MRPL12 MRPL14 MRPL15 MRPL16 MRPL17 MRPL18 MRPL19 MRPL27 MRPL3 MRPL37 MRPL39 MRPL4 MRPL44 MRPL46 MRPL47 MRPL49 MRPL50 MRPS15 MRPS18B MRPS2 MRPS25 MRPS26 MRPS27 MRPS30 MRPS31 MRPS33 MRPS34 MRTO4 MSH2 MSH6 MSI1 MSN MT-ATP6 MT-CO2 MTA1 MTA2 MTAP MTCH1 MTCH2 MTDH MTERF4 MTHFD1 MTHFD1L MTREX MTX1 MTX2 MXD3 MYBBP1A MYCBP MYDGF MYH10 MYH9 MYL6 MYLK3 MYO1C NAA15 NAA25 NAA50 NACA NAP1L1 NAP1L4 NAPA NAPB NARS1 NASP NAT10 NAXE NCAPD2 NCAPD3 NCBP1 NCBP3 NCKAP1 NCLN NDUFA10 NDUFA12 NDUFA13 NDUFA2 NDUFA5 NDUFA6 NDUFA7 NDUFA8 NDUFA9 NDUFAF4 NDUFB10 NDUFB4 NDUFB8 NDUFS1 NDUFS2 NDUFS3 NDUFS5 NDUFS6 NDUFS7 NDUFS8 NDUFV1 NDUFV2 NEDD8 NEFM NELFB NFKBIL1 NHERF2 NHP2 NIF3L1 NIFK NIP7 NIPBL NIPSNAP1 NIPSNAP2 NKAP NKRF NKX2-5 NLN NME1-NME2 NME4 NMT1 NMT2 NNT NOC2L NOC3L NOC4L NOL10 NOL11 NOL6 NOL9 NOLC1 NOMO2 NONO NOP10 NOP16 NOP2 NOP56 NOP58 NPEPPS NPM1 NPM3 NRAS NRBP1 NSDHL NSFL1C NSUN2 NSUN5 NTMT1 NTPCR NUCB2 NUCKS1 NUCLEOLIN NUDT21 NUDT5 NUMA1 NUP133 NUP155 NUP160 NUP205 NUP210 NUP214 NUP35 NUP54 NUP85 NUP98 NUSAP1 NUTF2 NVL OAT ODAD1 ODR4 OGDH OGFOD1 OGFR OLA1 OPA1 ORC2 ORC5 OSBPL8 OSTC OSTF1 OTUB1 OXCT1 P3H1 P4HB PA2G4 PABPC1 PABPC4 PABPN1 PAFAH1B2 PAFAH1B3 PAICS PAK1IP1 PAK4 PALS1 PAPSS1 PARK7 PARP1 PC PCBP1 PCBP2 PCBP3 PCIF1 PCK2 PCLO PCMT1 PCNA PCNP PCYOX1 PDAP1 PDCD10 PDCD11 PDCD5 PDCD6 PDCD6IP PDF PDHA1 PDHB PDHX PDIA3 PDIA4 PDIA6 PDP1 PDS5A PDS5B PDXK PEBP1 PEF1 PELO PELP1 PES1 PFAS PFDN2 PFDN6 PFN1 PFN2 PGAM5 PGD PGK1 PGM1 PGM3 PGRMC1 PGRMC2 PHB1 PHB2 PHF5A PHF6 PHGDH PHIP PHPT1 PIGS PIGU PKM PLAA PLCB3 PLEC PLIN3 PLOD3 PLS3 PMPCB PMVK PNKP PNN PNP PNPT1 POGLUT3 POGZ POLD1 POLDIP3 POLR1C POLR2E POLR3A POP1 POR POU5F1 PPA1 PPA2 PPAN-P2RY11 PPAT PPIA PPIB PPIF PPIG PPIH PPIL1 PPIL3 PPIL4 PPM1G PPOX PPP1CA PPP1CC PPP1R7 PPP2CB PPP2R1A PPP2R1B PPP3CA PPP6C PPWD1 PRAF2 PRC1 PRDX1 PRDX2 PRDX3 PRDX4 PRDX5 PRDX6 PREB PRKAG1 PRKAR2A PRKCSH PRKDC PRKRA PRMT1 PRMT5 PRP4K PRPF19 PRPF3 PRPF31 PRPF38A PRPF38B PRPF40A PRPF6 PRPF8 PRPS1 PRPS1L1 PRR12 PRRC1 PRRC2A PRRT4 PRSS1 PRXL2A PSAP PSAT1 PSIP1 PSMA1 PSMA2 PSMA3 PSMA4 PSMA5 PSMA6 PSMA8 PSMB1 PSMB2 PSMB3 PSMB4 PSMB5 PSMB6 PSMC1 PSMC2 PSMC3 PSMC4 PSMC6 PSMD1 PSMD10 PSMD11 PSMD13 PSMD14 PSMD2 PSMD3 PSMD4 PSMD7 PSMD9 PSME2 PSME3 PSPC1 PSPH PTBP1 PTBP2 PTBP3 PTCD2 PTCD3 PTGES3 PTMA PTPMT1 PTPN1 PTRH2 PUF60 PURA PYCR1 PYGL PYM1 QKI QSER1 RAB10 RAB11A RAB13 RAB15 RAB1A RAB1B RAB21 RAB2A RAB35 RAB4A RAB5A RAB5C RAB7A RAB8B RAB9A RAC2 RAC3 RACGAP1 RACK1 RAD21 RAD23A RAD23B RAD50 RAE1 RALA RALY RALYL RAN RANBP1 RANBP2 RANGAP1 RAP1B RAP2A RAP2C RARS1 RAVER1 RBBP4 RBBP7 RBM10 RBM12 RBM12B RBM14 RBM15 RBM17 RBM19 RBM25 RBM26 RBM28 RBM3 RBM39 RBM4 RBM5 RBM8A RBMX RBMXL1 RBPJ RCC1 RCC2 RCL1 RCN1 RDH11 RDH14 RDX RECQL REEP6 RETREG3 REXO4 RFC1 RFC3 RFC5 RGPD2 RHOA RHOT2 RILPL1 RMDN3 RNASEH2B RNF123 RNF2 RNMT RNPEP RNPS1 RPA1 RPA2 RPA3 RPF2 RPL10 RPL10A RPL11 RPL12 RPL13 RPL13A RPL14 RPL15 RPL17-C18orf32 RPL18 RPL18A RPL19 RPL21 RPL22 RPL23 RPL23A RPL24 RPL26 RPL27 RPL27A RPL28 RPL29 RPL3 RPL30 RPL31 RPL32 RPL35 RPL35A RPL36 RPL37 RPL37A RPL38 RPL39 RPL4 RPL5 RPL6 RPL7 RPL7A RPL7L1 RPL8 RPLP0 RPLP1 RPLP2 RPN1 RPN2 RPRD1A RPRD1B RPS10 RPS11 RPS12 RPS13 RPS14 RPS15 RPS15A RPS16 RPS17 RPS18 RPS19 RPS2 RPS20 RPS21 RPS23 RPS24 RPS25 RPS26 RPS27 RPS27A RPS28 RPS3 RPS3A RPS4X RPS5 RPS6 RPS7 RPS8 RPS9 RPSA RRBP1 RRP1 RRP12 RRP1B RRP9 RRS1 RSF1 RSL1D1 RSL24D1 RTCA RTCB RTN3 RTN4 RTRAF RUVBL1 RUVBL2 S100A11 S100A13 S100P SACS SAE1 SAFB SAFB2 SAMHD1 SAMM50 SAP18 SAR1A SARNP SARS2 SART1 SCAF4 SCCPDH SCFD1 SCO1 SCP2 SDCBP SDHA SDHB SDHC SDR39U1 SEC11A SEC16A SEC22B SEC24C SEC31A SEC61A1 SEC61A2 SEC61B SEC62 SEC63 SEL1L SELENOO SEPTIN8 SERBP1 SERPINH1 SET SF1 SF3A1 SF3A2 SF3A3 SF3B1 SF3B2 SF3B3 SF3B5 SF3B6 SFPQ SFXN1 SFXN2 SGTA SH3BGRL SHMT1 SHMT2 SIX4 SKIC8 SKP1 SLBP SLC16A1 SLC1A4 SLC1A5 SLC25A1 SLC25A10 SLC25A11 SLC25A12 SLC25A13 SLC25A15 SLC25A24 SLC25A3 SLC25A4 SLC25A5 SLC25A6 SLC27A3 SLC27A4 SLC29A1 SLC35E1 SLC38A1 SLC3A2 SLC4A7 SLC7A1 SLC7A2 SLC7A5 SLC7A6 SLIRP SLTM SMARCA4 SMARCA5 SMARCB1 SMARCC1 SMARCC2 SMARCD3 SMC1A SMC2 SMC3 SMC6 SMCHD1 SMN2 SMU1 SND1 SNRNP200 SNRNP40 SNRNP70 SNRPA SNRPA1 SNRPB2 SNRPC SNRPD1 SNRPD2 SNRPD3 SNRPE SNRPN SNU13 SNW1 SNX2 SNX5 SOD1 SOD2 SON SP3 SPCS1 SPCS2 SPOUT1 SPR SPTAN1 SPTBN1 SPTLC1 SRCAP SRI SRM SRP14 SRP68 SRP72 SRP9 SRPK1 SRPRA SRPRB SRRM1 SRRM2 SRRT SRSF1 SRSF10 SRSF11 SRSF2 SRSF3 SRSF4 SRSF5 SRSF6 SRSF7 SRSF9 SSB SSR4 SSRP1 SSX1 ST13 STAG1 STAG2 STAU1 STIP1 STK25 STK26 STMN1 STMN2 STOML2 STON2 STRAP STT3A STT3B STUB1 STX18 STX4 STX7 STXBP2 STXBP3 SUB1 SUCLA2 SUCLG1 SUCLG2 SUMF2 SUMO1 SUMO3 SUN2 SUPT16H SUPV3L1 SURF4 SYAP1 SYMPK SYNCRIP TAF15 TAF6 TAF6L TAF9 TAGLN2 TALDO1 TARDBP TBC1D19 TBC1D8 TBCA TBL2 TBL3 TCEA1 TCERG1 TCF25 TCOF1 TCP1 TECR TEFM TERF2IP TES TEX10 TFAM TFCP2 TFRC TGOLN2 THAP11 THEM4 THOC3 THRAP3 THYN1 TIA1 TIMM10 TIMM23 TIMM44 TIMM50 TIMM8A TIMM9 TKFC TKT TLN1 TM9SF4 TMA16 TMCO1 TMED10 TMED4 TMED5 TMED9 TMEM109 TMEM126A TMEM205 TMEM214 TMEM33 TMEM43 TMEM63B TMLHE TMPO TMSB10 TMTC3 TMX1 TNPO2 TOMM22 TOMM34 TOMM40 TOMM5 TOMM7 TOMM70 TONSL TOP1 TOP2A TOP2B TOR1AIP1 TP53 TP53RK TPD52 TPD52L2 TPI1 TPM1 TPM3 TPM4 TPR TPT1 TPX2 TRA2A TRA2B TRAP1 TRIM28 TRIM4 TRIP12 TRIP6 TRMT10C TRMT6 TRMT61A TSPO TTI1 TUBA1B TUBA3E TUBA4B TUBA8 TUBB TUBB2A TUBB4A TUBB4B TUBB6 TUFM TUT4 TXLNA TXN TXNDC12 TXNDC17 TXNDC5 TXNRD1 U2AF1 U2AF2 U2SURP UAP1 UBA1 UBA2 UBA3 UBAP2L UBC UBE2D2 UBE2I UBE2M UBE2V1 UBQLN2 UBQLN4 UBR2 UBR4 UBTF UCHL1 UCHL3 UCHL5 UFD1 UFL1 UGDH UGGT1 UHRF1 UPF1 UQCC4 UQCR10 UQCRB UQCRC1 UQCRC2 UQCRFS1 UQCRH UQCRQ USO1 USP10 USP14 USP39 USP5 USP7 UTP15 UTP18 UTP3 UTP4 VAMP3 VAPA VAPB VARS1 VAT1 VCL VCP VDAC1 VDAC2 VDAC3 VIM VIRMA VPS29 VPS33A VRK1 VTA1 VTN WARS1 WARS2 WBP11 WDFY1 WDR11 WDR12 WDR18 WDR3 WDR36 WDR43 WDR5 WDR74 WDR75 WDR82 WIZ WTAP XPC XPNPEP1 XPNPEP3 XPO1 XPO7 XRCC1 XRCC5 XRCC6 XRN1 XRN2 YARS1 YARS2 YBX1 YBX3 YTHDC2 YWHAB YWHAE YWHAG YWHAH YWHAQ YWHAZ YY1 YY2 ZC3H11A ZC3H13 ZC3H14 ZC3H15 ZC3H18 ZC3H4 ZEB1 ZFR ZFYVE19 ZMPSTE24 ZMYND8 ZNF280C ZNF326 ZNF451 ZNF512 ZNF687 ZNF746 ZNF783 ZNF787 ZNF90 ZRANB2
Column: oncotarget-10-5632-s012.xlsx-mExo-Tat-R3-Unnamed_8

Genes (1883): A1BG AAAS AARS1 AASS AATF ABCB10 ABCB7 ABCD3 ABCE1 ABCF1 ABCF2 ABHD10 ABRAXAS2 ACAA1 ACAA2 ACAD9 ACADM ACADS ACADVL ACAP2 ACAT1 ACAT2 ACIN1 ACLY ACO1 ACO2 ACOT1 ACOT2 ACOT7 ACP1 ACSL3 ACSL4 ACTA1 ACTA2 ACTB ACTBL2 ACTL6A ACTN1 ACTN2 ACTN3 ACTN4 ACTR2 ACTR3 ADAD2 ADAR ADCY1 ADGRL2 ADH5 ADNP ADRM1 ADSL AFDN AFG3L2 AGK AGL AGPAT1 AGPS AHCTF1 AHCY AHSA1 AIFM1 AIMP1 AIP AK1 AK2 AK4 AK6 AKAP1 AKAP12 AKAP8 AKR1B1 ALB ALDH18A1 ALDH1B1 ALDH1L2 ALDH2 ALDH3A2 ALDH7A1 ALDH9A1 ALDOA ALDOC ALG1 ALG5 ALG6 ALKBH5 ALYREF AMMECR1 ANGEL2 ANKFY1 ANP32A ANP32B ANP32E ANXA11 ANXA2 ANXA4 ANXA5 ANXA6 AP1B1 AP1G1 AP2A2 AP2B1 AP2M1 AP3D1 AP3M2 APEX1 API5 APMAP APOBEC3C APRT AQR ARCN1 ARF4 ARHGDIA ARL1 ARL6IP1 ARL6IP5 ARL8A ARL8B ARPC1A ARPC1B ARPC4-TTLL3 ARPC5 ARPC5L ART3 ARVCF ASNS ASPH ASPM ATAD1 ATAD3A ATAD3B ATAD3C ATIC ATL2 ATL3 ATP1A1 ATP1A3 ATP1B3 ATP2A1 ATP2A2 ATP2B1 ATP2B4 ATP4A ATP5F1A ATP5F1B ATP5F1C ATP5F1D ATP5F1E ATP5IF1 ATP5ME ATP5MF ATP5MG ATP5PB ATP5PD ATP5PF ATP5PO ATP6V0A1 ATP6V1A ATP6V1B2 ATXN10 ATXN2L BAG2 BAG6 BANF1 BASP1 BAZ1A BAZ1B BCAP31 BCAS2 BCCIP BCKDHB BCLAF1 BCS1L BLMH BMS1 BOLA2 BOP1 BPIFA3 BPNT2 BRD2 BRIX1 BSG BSN BTF3 BUB3 BYSL BZW1 C12orf43 C17orf75 C1QBP C21orf140 C8orf33 CA2 CACNA1S CACYBP CAD CALM3 CALR CALU CAND1 CAND2 CANX CAP1 CAPRIN1 CAPZA1 CAPZA2 CAPZB CARM1 CAT CAVIN3 CBR1 CBR3 CBX1 CBX3 CBX8 CCAR1 CCAR2 CCDC124 CCDC47 CCDC51 CCDC86 CCNK CCNT1 CCT2 CCT3 CCT4 CCT5 CCT6A CCT7 CCT8 CD81 CD9 CDC37 CDC42 CDC50B CDC5L CDC73 CDH2 CDK1 CDK2AP1 CDKAL1 CDKN2A CDS2 CEBPZ CELF1 CENPV CEPT1 CETN2 CFL1 CFL2 CHAF1A CHAF1B CHCHD2 CHCHD3 CHD4 CHD8 CHTOP CHUK CIRBP CISD1 CKAP4 CKAP5 CKB CKMT1B CLASP1 CLASP2 CLIC1 CLINT1 CLK3 CLPP CLPX CLTC CMPK1 CNBP CNOT10 CNOT12 CNP COA3 COASY COBLL1 COMT COPA COPB1 COPB2 COPG1 COPG2 COPS2 COPS3 COPS4 COPS5 COPS7A COPS7B COPZ1 COQ8A CORO1C COX15 COX17 COX4I1 COX5A COX5B COX6B1 COX6C COX7C COXFA4 CPD CPNE1 CPNE3 CPOX CPSF2 CPSF6 CPSF7 CPT2 CPVL CRNKL1 CS CSDE1 CSE1L CSNK2A1 CSNK2A2 CSNK2B CSTF2 CSTF3 CTCF CTH CTNNA1 CTNNB1 CTNND1 CTPS1 CTSD CUL3 CUL4A CUL4B CUTA CXXC1 CYB5A CYB5B CYB5R1 CYB5R3 CYBA CYC1 CYCS CYFIP1 CYFIP2 CYP51A1 DAP3 DARS1 DARS2 DAZAP1 DBN1 DCAF13 DCAKD DCTN2 DCTPP1 DDB1 DDN DDOST DDRGK1 DDT DDX1 DDX17 DDX18 DDX20 DDX21 DDX23 DDX24 DDX27 DDX39A DDX3X DDX41 DDX42 DDX46 DDX47 DDX5 DDX50 DDX52 DDX54 DDX56 DEK DENR DERL1 DES DFFA DHCR7 DHFR DHRS7 DHRS7B DHTKD1 DHX15 DHX16 DHX29 DHX30 DHX36 DHX9 DIMT1 DIS3 DKC1 DLAT DLD DLK1 DLST DNAAF5 DNAH9 DNAJA2 DNAJA3 DNAJB6 DNAJC10 DNAJC11 DNAJC5 DNAJC7 DNAJC8 DNAJC9 DNM1L DNTTIP2 DPM1 DPY30 DPYSL5 DR1 DRAP1 DRG1 DSG2 DSTN DYNC1H1 DYNC1I2 DYNC1LI1 DYNC1LI2 DYNLL1 DYNLT1 EBNA1BP2 ECH1 ECHS1 ECI1 ECI2 ECPAS EDC4 EEF1A1 EEF1A2 EEF1D EEF1G EEF2 EFTUD2 EIF1AX EIF1AY EIF2A EIF2AK2 EIF2D EIF2S1 EIF2S3 EIF3A EIF3B EIF3C EIF3D EIF3E EIF3F EIF3H EIF3I EIF3K EIF3L EIF3M EIF4A1 EIF4A2 EIF4A3 EIF4B EIF4E EIF4G1 EIF4G3 EIF4H EIF5A EIF5B EIF6 ELAC2 ELAVL1 ELAVL2 EMC1 EMC2 EMD EMG1 ENAH ENO1 ENO2 ENO3 ENSA EPB41L3 EPHX1 EPM2A EPPK1 EPRS1 ERLIN1 ERLIN2 ERO1A ERP29 ERP44 ESCO1 ESCO2 ESD ESF1 ESYT1 ETF1 ETFA ETFB ETFDH ETV2 EWSR1 EXD2 EXOSC1 EXOSC2 EXOSC4 EXOSC5 EXOSC6 EXOSC9 EZR FAF2 FAH FANCI FAR1 FARSA FARSB FASN FASTKD4 FAU FBL FECH FEN1 FERMT2 FH FHL1 FIS1 FKBP1A FKBP3 FKBP4 FKBP8 FLAD1 FLNA FLNB FLOT1 FLOT2 FMC1-LUC7L2 FMR1 FNBP4 FNTA FOXRED2 FSCN1 FTO FTSJ3 FUBP1 FUBP3 FUS FXR1 FYTTD1 G3BP1 G3BP2 G6PD GAB1 GABRB1 GANAB GAPDH GAR1 GART GATAD2B GBA1 GCDH GCN1 GDI2 GEMIN5 GET3 GFPT1 GFPT2 GGH GID8 GINS3 GINS4 GLA GLB1 GLG1 GLMN GLO1 GLOD4 GLS GLT8D1 GLUD1 GLYR1 GMPPA GMPS GNA12 GNAI2 GNAI3 GNAS GNB1 GNB2 GNL2 GNL3 GNPDA1 GNPNAT1 GOLGA2 GOLIM4 GOT2 GPD2 GPI GPS1 GPX1 GPX4 GRHPR GRN GRPEL1 GRSF1 GRWD1 GSPT1 GSR GSTM2 GSTM3 GSTO1 GSTP1 GTF2F1 GTF2H2 GTF2I GTF3C1 GTF3C4 GTPBP1 GTPBP4 H1-0 H1-10 H1-2 H1-4 H1-6 H2AC25 H2AJ H2AX H2AZ2 H2BC11 H3-3B H3-7 H3C12 H3C13 H4C16 HACD2 HACD3 HACL1 HACL2 HADH HADHA HADHB HARS1 HAX1 HBS1L HCCS HDAC2 HDGF HDHD5 HDLBP HEATR1 HEATR3 HEXB HGH1 HIBADH HINT1 HINT2 HK1 HM13 HMBS HMGA1 HMGA2 HMGB1 HMGB2 HMGB3 HMGN1 HMGN2 HMGN3 HMGN5 HMGXB4 HMOX1 HNRNPA0 HNRNPA1 HNRNPA2B1 HNRNPA3 HNRNPAB HNRNPC HNRNPD HNRNPDL HNRNPF HNRNPH1 HNRNPH2 HNRNPH3 HNRNPK HNRNPL HNRNPLL HNRNPM HNRNPR HNRNPU HNRNPUL1 HOOK1 HP1BP3 HPRT1 HSD17B10 HSD17B11 HSD17B12 HSD17B4 HSDL1 HSDL2 HSP90AA1 HSP90AB1 HSP90B1 HSPA1A HSPA1B HSPA4 HSPA5 HSPA6 HSPA8 HSPA9 HSPD1 HSPE1 HSPE1-MOB4 HSPH1 HTATSF1 HUWE1 HYOU1 IARS1 IARS2 IBA57 IBTK ICMT IDE IDH2 IDH3A IDH3B IDH3G IFIT5 IFRD1 IGF2BP1 IGF2BP2 IGF2BP3 IGSF9B IK IKBIP IL31RA ILF3 ILKAP IMMT IMP3 IMPDH2 INF2 INTS3 IPO11 IPO4 IPO5 IPO7 IQGAP1 IRS4 ISOC1 ISOC2 ITGB1 IWS1 JPT1 JUP KARS1 KAT7 KCNRG KCTD12 KDM1A KHDRBS1 KHSRP KIAA1614 KIF22 KIF5B KLB KLC1 KLHL7 KNOP1 KPNA2 KPNA3 KPNA4 KPNA5 KPNA6 KPNB1 KRI1 KRR1 KRT1 KRT18 KRT5 KRT8 KRT9 KTN1 L2HGDH LAMP1 LAMP2 LAMTOR2 LANCL1 LAP3 LARP1 LARP4 LARP7 LARS1 LARS2 LAS1L LBR LDHA LDHAL6A LDHAL6B LDHB LEPROT LETM1 LIMK2 LIN28B LIN7A LIN7C LMAN1 LMNA LMNB1 LMNB2 LMTK2 LOC102724023 LOC102724159 LONP1 LPCAT1 LRPPRC LRRC47 LRRC59 LSM2 LSM3 LSM4 LSM7 LSM8 LSS LTA4H LUC7L2 LUC7L3 LYAR LYPLA1 MACROD1 MACROH2A1 MACROH2A2 MAGED2 MAGOH MAGT1 MAK16 MAP2K2 MAP4 MAPK3 MAPRE1 MARCKS MARCKSL1 MAST3 MATR3 MAX MAZ MBD3 MCAT MCCC2 MCM2 MCM3 MCM4 MCM5 MCM6 MCM7 MCTS1 MDC1 MDH1 MDH2 MDN1 ME2 MECP2 MED15 MEN1 METAP1 METTL1 MFAP1 MGA MGME1 MGST3 MIA3 MICOS13 MICU1 MIF MIMS2 MINK1 MIX23 MKI67 MOGS MOV10 MPC1 MPC2 MPG MPHOSPH10 MPI MPRIP MPV17 MRI1 MRM3 MRPL1 MRPL10 MRPL11 MRPL12 MRPL15 MRPL16 MRPL17 MRPL18 MRPL19 MRPL21 MRPL22 MRPL23 MRPL24 MRPL27 MRPL28 MRPL3 MRPL33 MRPL34 MRPL37 MRPL38 MRPL39 MRPL40 MRPL43 MRPL44 MRPL46 MRPL48 MRPL50 MRPL53 MRPL58 MRPS12 MRPS14 MRPS15 MRPS18B MRPS18C MRPS21 MRPS22 MRPS24 MRPS25 MRPS26 MRPS27 MRPS30 MRPS31 MRPS34 MRPS35 MRPS5 MRPS7 MRTO4 MSH2 MSH6 MSN MT-CO2 MT-ND1 MTA1 MTA2 MTAP MTCH1 MTCH2 MTERF4 MTF2 MTG1 MTHFD1 MTHFD1L MTHFD2 MTREX MTX1 MYBBP1A MYCBP MYCBP2 MYDGF MYH10 MYH9 MYL6 MYL6B MYO1C NAA10 NAA15 NAA50 NACA NAMPT NANS NAP1L1 NAP1L4 NAPA NAPB NARS1 NASP NAT10 NCAPD2 NCAPG NCAPH NCBP1 NCOA5 NCSTN NDC1 NDEL1 NDRG1 NDUFA10 NDUFA11 NDUFA13 NDUFA2 NDUFA5 NDUFA7 NDUFA8 NDUFA9 NDUFAB1 NDUFAF3 NDUFAF4 NDUFB10 NDUFB8 NDUFB9 NDUFS1 NDUFS2 NDUFS3 NDUFS7 NDUFS8 NDUFV1 NDUFV2 NEDD8 NELFB NELFCD NFX1 NFXL1 NIFK NIN NIPBL NIPSNAP1 NIPSNAP2 NKRF NME1 NME1-NME2 NME4 NMT1 NMT2 NNT NOC2L NOC3L NOC4L NOL10 NOL11 NOL6 NOL7 NOLC1 NONO NOP10 NOP14 NOP16 NOP2 NOP56 NOP58 NPAS2 NPEPPS NPLOC4 NPM1 NPM3 NRAS NRF1 NRROS NSDHL NSF NSFL1C NSMCE4A NSUN2 NSUN5 NT5DC2 NTMT1 NTPCR NUB1 NUCB2 NUCKS1 NUCLEOLIN NUDC NUDCD2 NUDT16L1 NUDT21 NUDT5 NUMA1 NUP133 NUP155 NUP160 NUP205 NUP210 NUP214 NUP35 NUP37 NUP54 NUP85 NUP93 NUP98 NVL NXF1 OAT OBSCN OCIAD1 OGA OGFOD1 OGFR OLA1 OPA1 ORC2 ORC3 ORC5 OSTC OSTF1 OTUB1 OTUD7B OXCT1 OXSR1 P3H1 P4HA2 P4HB PA2G4 PABPC1 PABPC4 PABPN1 PAFAH1B2 PAFAH1B3 PAICS PAK1 PAK1IP1 PAK2 PAK4 PARK7 PARN PARP1 PATL1 PBRM1 PCBP1 PCBP2 PCBP3 PCK2 PCLO PCMT1 PCNA PCNP PCYOX1 PDAP1 PDCD11 PDCD4 PDCD5 PDCD6 PDCD6IP PDE12 PDHA1 PDHB PDHX PDIA3 PDIA4 PDIA6 PDLIM1 PDS5A PDS5B PDXK PDXP PEBP1 PEF1 PELP1 PES1 PEX11B PEX14 PFAS PFDN2 PFDN6 PFKP PFN1 PGAM5 PGD PGK1 PGM1 PGM3 PGRMC1 PGRMC2 PHB1 PHB2 PHF3 PHF5A PHF6 PHGDH PIGO PIGS PIGU PIM3 PITPNB PITRM1 PKM PLCB3 PLD3 PLEC PLIN3 PLOD1 PLOD3 PLRG1 PLS3 PMPCA PMPCB PNN PNPT1 POFUT1 POGLUT3 POLB POLDIP2 POLDIP3 POLR1A POLR1B POLR1C POLR2H POP1 PPA1 PPA2 PPAN-P2RY11 PPIA PPIB PPIE PPIF PPIG PPM1G PPP1CA PPP1CB PPP1CC PPP1R7 PPP2CB PPP2R1A PPP2R1B PPP2R2D PPP4R2 PPP6C PPT1 PPWD1 PRDX1 PRDX2 PRDX3 PRDX4 PRDX5 PRDX6 PREB PRKAG1 PRKAR2A PRKCSH PRKDC PRMT1 PRMT5 PRP4K PRPF19 PRPF3 PRPF31 PRPF38A PRPF38B PRPF40A PRPF6 PRPF8 PRPS1 PRPS2 PRPSAP2 PRR3 PRRT4 PRSS1 PRXL2A PSAP PSAT1 PSIP1 PSMA1 PSMA2 PSMA4 PSMA5 PSMA6 PSMA7 PSMA8 PSMB1 PSMB2 PSMB3 PSMB4 PSMB5 PSMB6 PSMC1 PSMC2 PSMC3 PSMC4 PSMC5 PSMC6 PSMD11 PSMD12 PSMD13 PSMD14 PSMD2 PSMD3 PSMD4 PSMD6 PSMD7 PSMD8 PSME1 PSME2 PSME3 PSME3IP1 PSPC1 PTBP1 PTBP2 PTBP3 PTCD1 PTCD3 PTGES2 PTGES3 PTMA PTPMT1 PTPN1 PUF60 PUM3 PURA PUS1 PYCR1 PYCR2 PYGB PYGL PYM1 QKI QSOX2 RAB10 RAB11A RAB13 RAB15 RAB1A RAB1B RAB21 RAB2A RAB3GAP2 RAB5A RAB5B RAB5C RAB6B RAB7A RAB8B RAB9A RABL6 RAC1 RACK1 RAD23B RAE1 RALA RALY RALYL RAN RANBP1 RANBP2 RANBP6 RANGAP1 RAP1B RAP2C RARS1 RAVER1 RBBP4 RBBP7 RBM10 RBM12 RBM12B RBM14 RBM15 RBM22 RBM25 RBM26 RBM27 RBM28 RBM3 RBM34 RBM39 RBM4 RBM6 RBMX RCC1 RCC2 RCL1 RCN1 RDH11 RDH13 RDH14 REEP6 REXO4 RFC1 RFC3 RFC4 RFC5 RGPD2 RGS6 RHBDD2 RHEB RHOA RHOT2 RIF1 RNASEH1 RNASEH2B RNF169 RNF2 RNPEP RNPS1 RO60 RPA1 RPA2 RPA3 RPE RPF2 RPL10 RPL10A RPL11 RPL12 RPL13 RPL13A RPL14 RPL15 RPL17-C18orf32 RPL18 RPL18A RPL19 RPL21 RPL22 RPL23 RPL23A RPL24 RPL26 RPL27 RPL27A RPL28 RPL29 RPL3 RPL30 RPL31 RPL32 RPL34 RPL35 RPL35A RPL36 RPL37A RPL38 RPL39 RPL4 RPL5 RPL6 RPL7 RPL7A RPL7L1 RPL8 RPLP0 RPLP1 RPLP2 RPN1 RPN2 RPP40 RPRD1A RPRD1B RPS10 RPS11 RPS12 RPS13 RPS14 RPS15 RPS15A RPS16 RPS17 RPS18 RPS19 RPS2 RPS20 RPS21 RPS23 RPS24 RPS25 RPS26 RPS27A RPS28 RPS3 RPS3A RPS4X RPS5 RPS6 RPS7 RPS8 RPS9 RPSA RRM1 RRP1 RRP12 RRP1B RRP8 RRP9 RRS1 RSF1 RSL1D1 RTCA RTCB RTN3 RTN4 RTRAF RUVBL1 RUVBL2 S100A10 S100A11 SACM1L SAE1 SAFB SAP18 SAR1A SARNP SART1 SCAF8 SCAMP3 SCARB2 SCARF2 SCCPDH SCD5 SCFD1 SCN10A SCO1 SCP2 SDCBP SDF2L1 SDHA SDHB SDHC SDR39U1 SEC11A SEC13 SEC16A SEC22B SEC23B SEC24B SEC24C SEC61A1 SEC61A2 SEC63 SEH1L SEPTIN7 SEPTIN8 SERBP1 SERPINH1 SET SF1 SF3A1 SF3A2 SF3A3 SF3B1 SF3B2 SF3B3 SF3B4 SF3B5 SF3B6 SFPQ SFXN1 SFXN3 SGTA SHMT1 SHMT2 SKIC8 SKP1 SLC12A2 SLC16A1 SLC1A5 SLC25A1 SLC25A10 SLC25A11 SLC25A12 SLC25A13 SLC25A15 SLC25A17 SLC25A24 SLC25A3 SLC25A4 SLC25A5 SLC25A6 SLC29A1 SLC3A2 SLC4A7 SLC7A1 SLC7A5 SLIRP SLTM SMARCA5 SMARCB1 SMARCC1 SMARCC2 SMC1A SMC2 SMC3 SMC4 SMC6 SMN2 SMPD4 SMU1 SND1 SNRNP200 SNRNP40 SNRNP70 SNRPA SNRPA1 SNRPB2 SNRPC SNRPD1 SNRPD2 SNRPD3 SNRPE SNRPG SNRPN SNU13 SNW1 SNX21 SNX3 SNX6 SOAT1 SOD1 SON SPCS2 SPR SPTAN1 SPTBN1 SRBD1 SRI SRM SRP14 SRP54 SRP68 SRP72 SRP9 SRPK1 SRPRB SRRM2 SRRT SRSF1 SRSF10 SRSF11 SRSF2 SRSF3 SRSF4 SRSF5 SRSF6 SRSF7 SRSF9 SSB SSBP1 SSR1 SSR4 SSRP1 ST13 STAG1 STAG2 STAT3 STAU1 STIP1 STMN1 STMN2 STOML2 STON2 STRAP STRBP STT3A STT3B STUB1 STX18 STX4 STXBP3 SUB1 SUCLA2 SUCLG1 SUCLG2 SUMF2 SUMO1 SUMO3 SUN2 SUPT16H SUPV3L1 SURF4 SURF6 SYBU SYMPK SYNCRIP SYNJ2BP-COX16 TAF5 TAGLN2 TALDO1 TARDBP TARS1 TARS2 TBCA TBCB TBCE TBL2 TBL3 TCEA1 TCERG1 TCOF1 TCP1 TDRD5 TECR TERF2IP TEX10 TFAM TFCP2 TFG TFRC TGOLN2 THEM6 THOC2 THOC5 THRAP3 TIA1 TIMCC TIMM10B TIMM13 TIMM23 TIMM44 TIMM50 TIMM8A TIMM9 TIMMDC1 TKT TLE6 TLN1 TMCO1 TMED10 TMED4 TMED5 TMED9 TMEM109 TMEM126A TMEM209 TMEM214 TMEM33 TMEM41A TMPO TMSB10 TMUB1 TMX1 TNPO2 TNPO3 TOM1 TOMM22 TOMM34 TOMM40 TOMM5 TOMM6 TOMM7 TOMM70 TOP1 TOP2A TOP2B TOPAZ1 TOR1AIP1 TP53 TPBG TPD52 TPD52L2 TPI1 TPM3 TPR TPT1 TRA2A TRA2B TRAP1 TRIM28 TRIM4 TRIP12 TRIP13 TRIP6 TRIR TRMT10C TRMT6 TRMT61A TSLIG3A TSLIG3B TSN TSPO TTI1 TUBA1B TUBA4B TUBA8 TUBB TUBB4A TUBB4B TUBB6 TUBB8 TUBG1 TUFM TXLNG TXN TXNDC17 TXNDC5 TXNL1 TXNRD1 U2AF1 U2AF2 U2SURP UAP1 UBA1 UBA2 UBA3 UBAP2L UBC UBE2D2 UBE2I UBE2O UBQLN2 UBQLN4 UBTF UBXN4 UCHL1 UCHL3 UCHL5 UFL1 UGGT1 UHRF1 UMPS UNC45A UPF1 UQCR11 UQCRB UQCRC1 UQCRC2 UQCRFS1 UQCRH UQCRQ URB1 UROD USO1 USP14 USP39 USP5 USP7 USP9X UTP11 UTP14C UTP15 UTP18 UTP20 UTP25 UTP3 UTP4 VAMP7 VAPA VAPB VARS1 VAT1 VBP1 VCL VCP VDAC1 VDAC2 VDAC3 VIM VIRMA VN1R5 VPS29 VRK1 WARS1 WARS2 WBP11 WDFY3 WDR12 WDR3 WDR36 WDR43 WDR75 WTAP XAB2 XPNPEP1 XPNPEP3 XPO1 XPO5 XPO7 XRCC1 XRCC5 XRCC6 XRN2 YARS1 YBX1 YBX3 YME1L1 YTHDF3 YWHAB YWHAE YWHAG YWHAQ YWHAZ ZC3H11A ZC3H13 ZC3H14 ZC3H15 ZC3H4 ZC3HAV1 ZFR ZMPSTE24 ZMYND8 ZNF207 ZNF24 ZNF280C ZNF3 ZNF326 ZNF346 ZNF432 ZNF512 ZNF687 ZRANB1 ZW10 ZYX
Column: oncotarget-10-5632-s005.xlsx-293T_cells-R4-Unnamed_8

Paper: PMC6771461 (part 2 of 6)
